Paper: PMC9789591 (part 2 of 4)
Gene lists read by software from the paper's tables and supplementary files (Rummagene). Names were converted to human gene symbols, whatever the organism studied; row order is not kept.

Column: 12936_2022_4411_MOESM9_ESM.xlsx-Annotation-Gene_Symbol
Caption: translation and ribosomes, and metabolic pathways and mitochondria, respectively (Fig. 3A, B, Additional file **9**)  Additional file 9. Term annotation and pathway enrichment analysis for genes significantly downregulated in primary rhesus macaque hepatocytes infected with schizonts in comparison to uninfected samples. This analysis was performed with Metascape. Source data associated with Fig. 3
Genes (1487): DHRS13, TREX2, POLR2J, TM7SF2, WBP1, GJB1, C1orf210, RPL29, CLDN4, GGT7, MRM1, TELO2, PRKAG1, RPL36, SLC52A2, FUS, POLR2L, B4GALT2, RCC1, SNX8, TTC16, DIRAS1, XYLT2, CD276, RFLNA, PCSK9, PHETA1, RBM15B, TPI1, C12orf57, NME2, TMEM176A, NADSYN1, ZNHIT1, ITIH3, EML3, MAP3K14, NAGLU, OBSL1, TRAPPC5, TRAF4, SPACDR, COX4I1, NDUFB11, CLDN7, YIPF2, MPDU1, FLOT2, GFUS, SH3GLB2, CRY2, DDAH2, SERPIND1, MRPL34, SENP3, HOMER3, RPS9, TIGD5, TAB1, BANF1, TCAF2, MT1X, THTPA, UROC1, SLC25A47, MAPKAPK3, CNPPD1, MYBBP1A, BDH1, HSPBP1, MDK, GPX1, HMGXB3, INKA2, CIAO3, LAMB3, GUK1, SFXN5, FRMD8, ROMO1, APBA2, ZC3H10, TMEM216, CDK10, TMPRSS9, LAMTOR4, FBXO2, SMO, QPCTL, TRIP6, POLD4, RPS17, COMTD1, HSCB, PLEKHH3, NATD1, ATP13A1, TACSTD2, RPL41, NAPRT, SLC25A42, DTX1, SHH, TRAPPC2L, AMBRA1, RXRB, ADAMTSL2, GPR157, SYMPK, DHCR7, WDR4, TRAF1, DUS3L, ZNF71, MLST8, SCO2, CAPN1, RPL10, ENDOV, PHB1, CORO7, B4GALT7, HINT1, DPH2, RND1, RPP25L, TEN1, CLPP, HOGA1, MRPL2, TKT, FAM89B, RALY, LLGL1, RARRES2, TMEM208, SHPK, STARD10, DNAAF19, HLA-DMA, C2orf72, C8orf82, SLC25A1, CTNNBIP1, PIH1D1, RPS6KB2, NELFE, ECHDC3, SAPCD2, NUDT14, KLHL36, ZBTB22, TPRA1, SCAND1, ADRA2C, IL23A, TMC6, MTCH1, H6PD, FAAP20, ASPA, CNP, RPL13, PTCD1, LLGL2, RPS3A, ID3, RPS6KA4, DPP7, ADAM11, CPSF1, TBL3, ST6GALNAC6, ATXN7L2, TIMP4, IL24, GTPBP1, METTL24, PKN1, FUOM, MRPS26, IGFBP4, PWP2, HAO1, ZNF48, PTOV1, MRPL17, STAR, IBA57, PCYT2, FXYD6-FXYD2, DHX34, FKBP11, ETFB, RPL12, KCNIP3, MCM2, ST3GAL3, ACER1, ZNRD2, TP53I11, RRP12, TSPAN17, DRG2, EEF1D, PFDN5, RAP1GAP2, ATP5MC1, PRRG2, SERPINA4, CHCHD5, IL34, NME3, HPN, WDR54, SPINDOC, URGCP-MRPS24, IGFALS, AGMAT, ATAD3A, ITPKC, ESRRA, C2CD4D, MTFP1, HDGF, CDK4, PSMD3, TSPAN11, C16orf95, SLC25A39, CAMSAP3, GUCD1, LRRC56, SPRYD3, CAMK1, LIMD2, H1-10, CBLC, HAPLN3, GPRC5B, CENPX, SLC25A18, AKR7A3, PLXNB2, BMF, SLC19A1, S100A13, CD2BP2, BAD, CPT1B, SRRM5, C19orf25, CDC34, ETNK2, TSPAN33, SLC27A3, PLG, PGGHG, TEAD4, C8G, TSPAN4, SLC5A2, PTPA, F12, ATF5, TRIM47, S100A9, NDUFA3, CHLSN, SPATA24, ZNF768, EBP, KIF12, DDT, HDHD5, CRELD2, KCTD15, TP73, UQCC5, HEXIM2, MIGA2, ARRDC2, MRPL54, INO80B, MAN1B1, BOLA2B, GPSM1, RPS10, DDX49, SH2B2, ZNF414, RUVBL2, PTMA, GAMT, NOP53, HSD17B8, CRB3, BLOC1S1, MRPL37, ANXA13, PTPRU, DUSP26, SH2D3A, ALKBH7, CD82, PNKP, ARPC1B, SLC46A1, ALOXE3, DPYS, MGAT4B, APRT, CCDC124, PHLDB3, CIB2, PPIE, HMGCS2, NAXE, CCDC154, PRDX2, PER1, SDSL, MED16, SNPH, CUTA, GNG3, TMEM256, PIK3R2, ARFGAP1, DDR1, NDUFA13, ORAI2, PRR19, OSCP1, PRMT1, BIK, PMVK, GCAT, ATOX1, FBXO31, PPP1CA, RAB43, MT1G, VTN, SHROOM1, ETV7, H1-4, ZNF324, CLASRP, ACSF3, CCAR2, SLC66A2, NUDT16L1, ABHD8, MAD2L2, VKORC1, NOSIP, KLHL25, HPD, MOGS, PTRH1, CCDC24, MZT2B, ALDH4A1, MIEF2, RACK1, CAPG, INTS1, PXMP2, TMEM201, MYG1, FCMR, MICOS10-NBL1, IFI35, ALOX12, RBP5, ASPG, FCAMR, ARHGEF1, CEND1, COXFA4L2, CHPF, NINJ1, PAK6, KCNJ14, HLA-DOA, MYO7B, NDUFA7, SACK1G, UFSP1, COX5B, NT5C, ACSS1, RPS3, BORCS8, EPHB4, RABL6, SLC35H1, PFDN4, NOXO1, MMP11, INTS5, RPL8, ATP5ME, SLC30A2, B3GAT3, URAD, LRRC73, DDX41, C2CD4A, DEGS2, TRMT112, ECH1, ZMYND15, STK11IP, ARF5, PATZ1, NUBP2, C2CD4C, ETV2, H1-2, RAB17, RPL39, B3GNT7, RBM38, PTX4, ARID3C, TEAD2, GLB1L2, RAB11FIP3, SERPINC1, RAPGEF3, COX16, SDHAF1, BCAR1, H4C3, NAB2, LMAN1L, INHBC, VPS28, LGALS4, FUZ, ELK1, CCDC22, GRAMD2A, RHBDF2, HYAL2, AURKAIP1, GEMIN8, POLE4, NME1-NME2, NR0B2, LMAN2, UBTD1, APOE, LHPP, BHLHA15, RPL18, RPS11, PLPP2, DAPK2, CA11, USP5, NPM3, WDR45, OGFOD3, SCN5A, CLBA1, BAHD1, VILL, RPP25, TEKT2, AOC3, ZACN, SLC38A10, VPS51, RPLP2, FZR1, MAST1, ISOC2, ACY1, H2AC20, SELENOO, MUTYH, ASPDH, TXNRD2, MBL2, LMTK1, PSD4, MT1M, FGFR4, CCL16, LRFN3, KCNG2, GAA, MRPL41, ROGDI, RPS5, UXT, RNASEH2A, ZSCAN25, LGALS9C, ASIC1, ARK2C, ZNF593, PYM1, RPL32, PFAS, MCM7, DEAF1, MFSD12, CHKB, PSKH1, KDF1, PUF60, PAOX, RNF31, EFNA4, SLC12A7, IFITM2, PLEKHJ1, DYNLRB2, EIF6, PKNOX2, HDHD3, SLC38A12, AQP7, PGLYRP1, C11orf68, ARAP3, TMEM132A, BCAS4, SLC5A10, TMOD1, MAP3K15, RING1, XAB2, ANGPTL4, COMMD4, EPO, SPAG4, COL6A2, LAD1, NME4, DECR2, HLA-DRB1, ADGRB2, MELTF, TCEA2, SCTR, NDUFA11, SH2D5, CAPNS1, ABHD17A, LPAR2, CRYGD, OST4, GADD45GIP1, NOXA1, GRB7, CCL21, SLC26A1, SERF2, CLIP2, FCSK, EVA1C, CBX2, HAL, TMEM160, OGFOD2, MT1E, NME1, ZNF205, BIN1, ERF, PODXL2, PM20D1, LCN15, FAM110A, C4A, SARDH, ZNF500, CBLN2, OSGIN1, SLC2A6, CAPN6, SPHK2, SLC12A9, IDH2, BAP1, RPS27, HID1, ZMAT5, ALDOB, CCDC167, FBXO24, MCAT, MAN2C1, RUSF1, ERCC1, TCAP, SLC25A10, ARF3, TRMT61A, GNB2, ZDHHC24, TIPE1, FURIN, SLIRP, REX1BD, SPATA2L, CHTF18, RHOT2, TMEM205, GALE, PPDPF, KRTCAP2, KLHL21, YIF1B, OXT, PLCD3, IRF7, TGFB1, SLC52A1, TMEM53, ANG, CUEDC1, IPO4, SART1, PSMG4, RPL22L1, ALAD, WDR83OS, SLC37A4, SLPI, GSTT2, DHRS4, PEX10, LPIN3, MPP2, SLC2A8, DNTTIP1, CEBPD, DYNLT1, ZNF837, RPL27, RPS23, SEC14L4, FRAT1, ABCA3, PRKCSH, COPRS, KANK3, NPAS1, TYK2, IMMP1L, KIF17, HTRA2, G6PD, CRYL1, RETREG3, PARD6A, RPUSD2, FBL, RPS21, RTN2, ALKBH6, SPHK1, MASP2, TMIE, MT2A, MPND, PYCR1, ARMC5, CA5A, PC, KLHDC8A, SSTR3, ANKRD37, CCDC74B, TP53I13, TMEM72, HIP1R, AMPD2, SNX17, VWCE, HDAC11, CAPN5, PAQR4, GALK1, CORO1B, HIGD2A, APOC1, TMEM141, NSDHL, DNPEP, ICOSLG, BST2, QPRT, NOTUM, ATP13A2, GSTP1, CABP7, SLX1B, BOK, RPL17, ERCC2, NELFB, ZNF687, EEF1G, CCDC137, ERAL1, C1QTNF1, TOMM40, ATP6V0B, LRRC45, RPS15A, PPM1F, TBC1D17, NPB, CERS4, CRACR2B, ZNF133, NDUFA2, ERLN, C1orf53, HDAC5, ZC2HC1C, KLHDC7A, PHYHD1, CIMAP1D, STX10, LGALS9, KATNB1, CPZ, PEX11G, GET4, DLK2, PHC2, GPRC5C, SPINT1, SMDT1, URGCP, DUSP23, GET3, CRYBG2, EXOSC5, CIDEB, TMSB10, PTPRN, RHOBTB2, FBXL15, EGFL7, ASGR2, FDXR, ABCA2, DEDD2, MGAT1, GNAT2, UBA52, EXD3, FCHSD1, ISYNA1, TMEM238, ADAM15, HLA-DMB, MRPS24, RAB35, HSD17B10, F10, RASL10A, GAL3ST1, DOHH, HYAL3, NCDN, NDUFS7, DUSP15, ATP5MF, IL27RA, IL11RA, PGLS, FRMD1, RPLP0, MIB2, TYRO3, LTB, FXYD2, RAB15, PROZ, DHX37, HNRNPA0, LMBR1L, ZBTB17, ZBTB7B, GSDMD, BAX, ARL4D, CNFN, FBXW5, PEMT, HOXB9, MGMT, LSS, RASAL1, RPL37A, DDX54, GPC1, HPX, TCF25, FMC1, TBC1D22A, ZNF775, ZNF76, APEX1, GMPPA, KIFC3, MRPL24, RFXANK, AHCY, DEFA1, FIS1, CSMD2, IFI27L2, LRFN4, GYS1, THAP4, RPS13, ITIH1, SGSM3, FAAP100, LARGE2, MAP1S, APOC2, RFNG, BRAT1, ZDHHC1, CADM4, MAP3K11, FBXO44, KLHDC4, VARS1, LIG1, USE1, TMEM132B, CCDC159, RPL35, ZNF787, HNF1A, CDKN2A, BCL2L12, SACK1F, RPL27A, SMARCB1, SLC75A1, RAP1GAP, SOD3, ARSL, YDJC, NAGS, CYS1, BMP7, SCAP, MRPL11, SEC61B, TMEM222, OSBPL5, CLUH, PRSS8, RPS20, ATP5MG, ARRB2, GDF1, FNDC4, ITM2C, MPST, PTGES2, MROH1, SEMA4C, GATD3, BCKDHA, ZFAND2B, FAU, CCDC13, ZNF581, ADRM1, PAK4, RAB34, DOK4, C3, APC2, JOSD2, GFER, AKR1A1, PMF1, GIT1, ZSWIM4, AKR7A2, FLYWCH2, KLF16, USH1C, CPN1, SEC14L2, DVL2, PTRHD1, TIMM13, GTF3C5, C16orf86, TMEM35A, NRL, MCRIP2, ZFP41, MRPL53, KHK, NENF, PEBP1, LRWD1, CFAP90, BACC1, ZNF524, CIAO2B, FIZ1, BRICD5, NAGK, RPS16, SIGIRR, H4C12, TWF2, CES1, SLC39A1, DNAAF8, KCTD11, MRPL28, CYTH2, IHH, SEC61A1, FKBP10, SNRPB, PRR5, MRPL55, NUDT22, RPS26, VWA7, EGLN2, IL2RG, TMEM259, MIF, STAC, PTDSS2, ZNF324B, KLHDC3, CTBP1, ARRB1, SCRN2, ENTPD2, POLR2I, SNTA1, UBL5, MXD4, INPP5J, NIPSNAP1, ADPRS, PEAR1, ACADVL, PCOLCE, MEGF6, TIMM17B, AIP, GLI4, TEDC1, RPL28, OPLAH, CORO7-PAM16, WDR13, MBD3, ENGASE, PPAN, USP20, PLXNB1, COL26A1, CRYAB, SHMT2, SRA1, SF3B5, MCRIP1, ARHGEF2, MRPL52, KRT19, MCF2L, APBA3, UQCR11, CYB5A, RNF183, PET100, RNH1, SZRD1, TYSND1, ISY1-RAB43, MMP15, SLC2A4, GRAP, MRPS12, STRA6, SGSM2, ATP5F1D, P2RX3, B9D2, NDUFB7, EIF5A, ZNF784, DGCR2, HLA-DQB1, STXBP2, ZNF496, EMP3, MNMIP1, SMTNL2, LPCAT3, FBXW9, WFIKKN1, CBS, FOXA3, CD74, RPS14, ZBTB3, DPM3, PEX16, MS4A8, C3orf18, RND2, DAXX, ENKD1, MT1H, CC2D1A, PLCXD1, PNKD, RRAS, U2AF2, TM4SF5, COPE, SYTL1, COX6A1, SNX32, MVB12A, UBE2S, EIF4EBP1, TUBA8, LSM7, HAAO, GZMM, TBC1D24, GAS6, MRPL38, NGEF, HAGHL, ARSI, SRRT, CLDN3, PES1, CCDC85B, RHOD, REEP6, VASN, RIPOR3, TTLL12, ADAM33, WDR18, KRT25, ALDH1L1, NDUFB9, WDR46, BOLA2, GLYCTK, KCTD13, TRAPPC6A, COX6B1, NUDT1, PLXDC1, GPANK1, SH3BP1, UQCC3, U2AF1, PTMS, UBXN6, PRR15L, SEMA7A, LTBP4, NOC2L, EVA1B, FASN, ST3GAL4, PDZD4, VWA1, FAM171A2, SLC38A5, ZNF74, GHDC, PICK1, ZCCHC3, TTYH1, DUSP9, COX8A, PAXX, GOLT1A, NOC4L, POLD2, FASTK, HNF4A, SMYD5, CCDC3, CYP4F12, HGS, PTP4A3, CATSPERZ, PMF1-BGLAP, KLC3, IRF3, SLC27A1, PXMP4, ANKS6, DNAAF3, RPL39L, CXXC1, GRK6, KRTCAP3, RPL23A, LRRC61, C1orf122, EFNA3, MRPL23, CIITA, MRPL12, VARS2, EXOSC4, TMPRSS6, TUT1, NDUFB8, TPPP3, CLCN7, SDF4, GLOD5, DCXR, ZNF511, PCDH1, NPEPL1, MRPS15, NR1H2, DUS1L, SUMF2, SLC25A29, EBF4, PAFAH1B3, PROC, BEX2, DES, TAF10, AGPAT2, NDRG2, SEPTIN5, TNFRSF12A, TSC2, GPAA1, TMED1, CSNK1G2, RABEP2, KIF22, PFKL, HPCAL4, COX7A2, PYGB, NUCB1, ANAPC2, RIPPLY1, TEX22, TMEM52, RABAC1, SERPINF2, NNAT, TSEN34, GSTT2B, AMBP, ZNF653, HCN4, PLEKHF1, BAK1, VPS18, TREH, SLX1A, H2AJ, FADS2, ATP2C2, MAGED4, ZNF428, ADCK2, FKBP8, NEK8, EIF3F, RCC2, ASGR1, TMEM74B, HMG20B, CAMK2B, TSPO, PMM1, DGKZ, SLC22A1, MACROD1, DAPK3, STK11, D2HGDH, RPS18, POLR2F, TESC, KAT5, CDK5RAP3, TCIRG1, OGFR, RANGAP1, TOMM40L, SPNS1, HACL2, CPSF4, FES, CCHCR1, CFAP410, PHC1, ECI1, HCFC1R1, RTKN, NMRAL1, DGCR6, DRAP1, ELOF1, CISH, RNF181, PRDX5, MOB2, RPS28, ZBTB42, TSSC4, PPP1R16A, PPOX, KCTD17, PHF23, CACTIN, FXYD1, MAGIX, IP6K1, LAGE3, ATP5MK, CACFD1, LEAP2, F2, MED22, UBXN11, SLC25A6, CAPN10, TXN2, SMIM1, RPLP1, AOC1, UCK1, DRC3, ZNF629, TJP3, RNASEH2C, DHDH, TRPM4, DNALI1, PSMB6, GNL1, CARHSP1, SERPINF1, IL1R2, SPON2, SOAT2, SSBP4, GPER1, GIPC1, RPS19, NCAPH2, RPS6KA1, DNLZ, RASL11A, SSR4, AKT1, DCTPP1, EEF2, TMSB15A, DRC4, CAVIN3, FKBP2, DPCD, RAB11B, RASA3, DNAJC5, XRCC3, RADIL, LGALS7, ACADS, TOLLIP, RPL24, SLC66A1, BCL7C, POLRMT, MRPL4, MVD, TAF6L, USP11, PPP2R1A, PLEKHG6, NLE1, MBLAC1, CNIH2, ENTPD6, ADORA1, RPS15, PGAP3, TMSB15B, HYI, RBM10, SNRPD2, MICOS13, LRG1, PSMB3, SPR, MAF1, SKIC2, PHGDH, NDUFV1, FPGS, TRAF2, TNIP2, DYNC2I2, ADIRF, ARHGEF18, PAM16, MAPK12, CFAP73, MYL6B, HS1BP3, MTA2, NTMT1, SUV39H1, ZFYVE27, GRWD1, EHMT2, WDR86, BGLAP, HPS6, ESRP2, AGFG2, ZNF526, TIMP1, PPP1R1A, EEIG1, CTU1, PLA2G12B, STAT6, SOCS1, EPS8L1, UQCC2, TFPT, SIRT6, IRF2BP1, ECSIT, TMEM250, FBLN1, ITPKA, PLCD1, RASSF7, TMEM38A, ADAT3, FETUB, RAB11FIP5, FDX2, RHBDD3, SPSB3, BBC3, NTS, DAB2IP, IGFBP2, PIGQ, POLR3H, TMEM134, TMEM82, SSNA1, RILP, KIF1C, TOM1, RPL18A, DPP3, DERL3, GJB4, HDAC6, FBXL16, SLC4A2, ZNF688, GCDH, NDUFS8, STYXL1, BLVRB, KCNG1, CENPM, DOC2B, EXOSC6, RGL2, ALDOC, SAC3D1, RELB, SBF1, ADGRA1, CYP27A1, RAB3D, PITPNM1, RPL19, RPSA, CCDC61, SLC27A4, RIBC1, COX7A1, DCAF11, LSM2, MMP23B, ARRDC1, ESPN, MVP, AMT, FBXO41, RGS14, AK1, PSENEN, OLFM2, SERPINA1, RPL34, ZNF319, ATP6V1F, RHBG, RPS2, RORC, PCBP4, RNF5, TMEM258, DNPH1, MAGED4B, GCHFR, PIDD1, PHPT1, S100A1, VAT1, RPL13A, RHPN1, ABHD14A, ABCB8, NSMF, SIVA1, KHDC1, FBXL6, HIRA, AGBL5, LZTS2, CHST7, HLA-DRA, MZF1, DBN1, SLC28A1, HGH1, TCF7, SERPINA6, NMB, ATP5MC2, AIF1L, TOMM6, DPM2, RASGEF1A, THOC6, SMAGP, RPS29, NUTF2, B9D1, SYT12, RPL37, NFKBIB, GREM2, EMD, PNPLA6, SAMD14, NBL1

Column: 12936_2022_4411_MOESM6_ESM.xlsx-Significant_Sz_vs_Neg-Gene_symbol
Caption: with statistically significant changes in schizont-infected vs. negative cells (Fig. 1E and Additional file **6**)  Additional file 6. Transcriptomic analysis of primary rhesus macaque hepatocytes infected with schizonts in comparison to uninfected bystander (negative) cells. This file includes fold changes, P and adjusted Pvalues as well as lists of genes significantly up- or down-regulated. Source data associated with Fig. 1
Genes (1184): CYP1A1, NELFE, NSD1, ALPK1, TM4SF5, PHF3, TOMM40, SLPI, TEDC2, ANGPTL7, FBL, GSTA3, SLC71A1, DAB1, C2CD5, ARHGAP12, INTS2, FAM171B, ZFP62, UBE2C, RPS4X, KLHL7, ZRANB1, WASHC4, EHBP1, SLC25A6, RPS20, STAT1, TRIM38, IQGAP1, VPS36, GINS2, ACSL3, GLCCI1, AKR7A2, FGG, CCAR1, GMFB, RETSAT, TRMT112, BCLAF3, SANBR, DNAJB14, ROCK1, GAMT, MRPL2, RPS8, TIMP1, EIF4EBP1, UXT, SEC24B, CORIN, CHLSN, ICAM4, IRS1, MRPL37, WDR86, GAN, MRPL17, ARRDC3, SLC6A1, RPL36, STT3B, SLC9A2, METTL14, PLPP2, BAZ2B, MRPL23, RSRP1, PRSS12, PRDX4, SCAF11, SS18, RPL23, RPS25, HRH4, YES1, MTR, MICOS13, ERCC6L2, API5, SNRPB, DDX41, CD163, EXD3, ASGR2, MMP11, FRYL, MTMR10, EIF5A, GEMIN8, MANF, PTDSS2, KDF1, SCFD1, INTS6L, DCUN1D1, RPL41, EIF6, DMTF1, RANBP6, NDUFB11, CDC37L1, C12orf57, H1-4, RPSA, CCDC47, SPHK1, AP1M2, NARS1, CPEB3, MRPL24, KCNG2, UTRN, NUGGC, MAGI3, SLC39A6, DKK2, RPL35, RBL1, QPCTL, RPS27A, WDR45, VAMP7, TBC1D23, SNX14, RPS12, PRR14L, PRMT9, DAXX, ZNF518B, C8orf44-SGK3, HYI, PTTG1, OSGIN2, SERAC1, MAP4K5, ERI2, CAPN6, POLD2, PNN, GLB1L2, RNF19A, CLDN2, ICE1, SIVA1, IFIH1, RDX, HDHD5, ERBB4, PCDH20, APOA2, NME1-NME2, RPL39, MYO6, IRF7, CKS1B, NCOA3, SGCB, PALM2AKAP2, BCAS4, PAFAH1B3, NR1D2, ROMO1, GATD3, NAA30, JRKL, PTGR1, LAMTOR4, ENPP4, KIF27, SWAP70, PEX11G, AFF1, PDS5B, ENTPD4, RPL34, TTLL7, ALDH1L2, TMSB10, ABCD3, RPL27A, TOMM7, RHOD, COA4, NCOR1, XAF1, TMOD1, ZNF180, ZNF281, GMCL1, TRIB1, BMPR1A, MT2A, FILIP1L, TRIM22, RPL14, PGM2L1, PHLDB2, ZNF485, ECH1, CREBZF, ZNF224, MT1M, SLC25A32, ZNRD2, NOP53, PNPT1, SLAIN2, TMEM176A, OTUD1, COX7A2, RPL13A, PLS1, WFDC3, EMC1, FNDC3B, TM9SF3, ENPP5, MAP3K7, ESPN, RPL10, PSMB6, SLC30A5, UBE2L6, GNAQ, PRRG2, UHRF2, P3H2, TMOD2, RPL23A, ID3, PALS1, ALCAM, GSKIP, SMC6, TFRC, ST8SIA4, ATP5MG, POLI, PAQR3, SF3B5, ZNF879, OSBPL11, N4BP2L2, MRPL28, PIK3R4, TPI1, NLN, HS2ST1, SHOC2, TMEM35A, SEL1L, ITGB1, CNIH2, HLA-DRA, PMVK, MINDY2, IMMP1L, TMSB15B, ARHGEF6, PTP4A1, ATOX1, KRTAP3-2, PRDX5, SLC41A2, FAM151A, PPIH, EFNA4, SLIRP, NDUFV3, GFUS, TBK1, LGR4, SLC25A47, ANKRD13C, MIA2, GSAP, MGP, NME2, ITGA1, CIB2, GRB14, IPO11, DIPK2A, TRIP6, YME1L1, PRPF39, PNOC, MT1E, LGR5, PSMG3, AGTR1, YTHDF3, SAPCD2, RPL37A, ZFPM2, RPL11, ZNF146, C8G, IFIT3, PTPRM, NDUFA13, MBD5, CHN2, WDR18, SCAND1, GLCE, COG6, RPL10A, UQCR11, USP8, SERINC1, GPATCH11, ACSL1, SH3GLB2, NMD3, FOXN2, LIG4, ZBTB11, PLCB1, NME3, HILPDA, RPS15, EMD, CDC7, CEP120, HINT1, PHF19, ABRAXAS2, ATF2, SIGIRR, TRIM15, PGGT1B, RABGAP1L, TMEM154, RPS6KB1, TGFB2, EFCAB11, MAP3K20, SLC40A1, NAA50, ADRM1, CCL16, PLXNA2, FAM91A1, SCARB2, RPL19, GPCPD1, BMPR2, IFIT2, NR0B2, ADAMTS16, RPS28, ATP5PD, GNAT2, GOLGA4, SNX10, ARF5, BLZF1, RBBP8, NPM3, CDC50A, GOLT1B, RPS26, TRIM24, GNS, TMEM47, CHCHD5, CYP26A1, SLX1B, SAMD8, MOSPD2, DUSP6, RPL13, CSNK2B, NNT, ARFIP1, VPS54, TIGD7, MBNL1, C6orf120, FBLN1, HACD2, VPS13B, KLHL8, PDHX, GCNT2, SLC16A12, TIPE1, EPRS1, PCYOX1, DPM2, USP47, ADGRF5, RPS21, MEGF9, RPL24, SGMS2, RIPPLY1, MAN2A1, PRMT1, SERPINE1, SLK, AKR7A3, MRPS14, GOLIM4, CCNB1, MRPL12, MASP2, IFITM2, SFRP5, SGK3, RAI14, REX1BD, EDEM3, FGB, TFPI, SEC61B, MTM1, PTRH1, IFIT1B, NAA25, ACSBG1, LAGE3, SACK1F, CCDC32, PWWP3B, PIK3CA, ADAMTSL3, PTGR2, PIK3CB, ARSI, NDUFS6, DMD, SRP54, CCL21, HLA-DMA, CAV1, ZC3H13, CLDN3, CLDN14, ZNF426, RAB43, TESC, KLF4, RPL29, LATS1, OXCT1, CRYL1, U2AF1, ZNF407, NQO1, SLC39A8, GNG5, FCMR, RALGAPA1, TMEM82, NAMPT, DYNC2I2, SH2D3A, ZNF614, H2BC21, FBXO30, CAB39, ATP2C1, BOD1L1, SETX, BANF1, RPS7, USP15, NDUFS7, PRKACB, ITPA, RPS2, RPS29, SSR4, ZNF500, RANBP3L, DLG2, STAR, MMUT, PPIE, ATP5MJ, MRPL4, ABLIM1, ATL2, RPL17, OXT, CCDC141, CAPN7, CLDN12, SETD7, SCYL2, PDLIM3, TNFRSF12A, CD70, ZNF28, TUT7, DAD1, ADAM21, KRIT1, DNAAF19, ALDH1A1, ZNF302, GIT1, DCXR, EEF1D, PPP1R12A, LRRN3, CENPM, CCDC126, ANKRD17, DTNA, RGS14, B3GNT2, NDUFA11, RNF14, FBXW11, CASK, SLMAP, DGCR6, STXBP3, YIPF6, TEX2, SNTB1, ARPC1B, PJA2, KHK, ERF, FAR1, LRRFIP1, POGLUT3, ATRX, GPX1, CEP83, PNISR, ELOVL6, MAPK14, DNAJC10, MEF2A, ANKRD34B, KLHL5, ZNF83, STS, LSM4, LRRC8D, TMEM135, FGF7, PLCXD2, ACKR4, MAML2, CAMK2D, BDKRB2, SERPINA4, LEAP2, SCTR, GNG12, TIMP3, RPL32, NFIA, GALC, EFR3A, GOSR1, B9D2, CKS2, DOCK1, DIPK1A, HACE1, SLC30A9, APC, MVB12A, BBC3, TEC, DNAJB4, TMPO, LSM7, AHCTF1, GADD45A, CCDC3, SNRPD2, ACSL4, GADD45G, ZNF615, KRT28, OSTM1, ACE2, TROAP, C2orf69, MPP7, RPS9, VPS28, PSMB1, MBTPS2, RABEP1, RPL15, DBI, CD36, ZNF181, SCD, UQCRQ, CDC34, UFL1, MRPL57, HLA-DMB, CCDC71, MBOAT2, NNMT, KCTD3, RPS23, KIAA0232, RNF5, BIVM-ERCC5, TASOR, MEA1, UBL5, H1-1, MRPL55, SLC16A1, RFLNA, PLN, PLEKHH2, SNRPE, UACA, RPS10, LMBRD2, RND2, KIF5B, ZNF225, SLC1A1, FGF19, MAP3K2, ELMO1, GRAMD2A, CCDC6, UBXN11, TRAF4, INHBA, PKP2, RNH1, AKR1A1, RPS5, LSM2, KRTCAP2, GJB4, KLK10, ITSN1, GHR, SPTSSB, DNTTIP2, GET3, MYBL2, ABCA5, TVP23B, URI1, ST3GAL4, PLCE1, RNASEH2C, SUCLA2, VPS4B, GBE1, KLHL42, ENPP1, SKIC3, APOB, RAB18, CMPK1, YOD1, ZMPSTE24, HOXB9, AMMECR1, RND3, KMT2E, PTPN4, JAK1, PLK2, ADAMTS4, BLTP3B, HTATSF1, PGLS, KDM5A, CNTF, TAOK3, PFDN5, GNAI1, BMP7, ENDOD1, PELI1, ACADSB, COX6A1, KRT5, EVA1B, ZNF75D, GALK1, PEX16, CDKN2B, SHROOM3, MGMT, ITGA6, UBTD1, SCFD2, COMTD1, MRPL52, TGFBR3, ZEB1, BAX, SLC35G1, SIPA1L2, TMTC3, CRLF3, GPRASP1, MLST8, RB1, HSPA13, ATAD3A, HLA-DPA1, DTX3, PROSER1, OSCP1, RNF128, B4GALT6, CD164, ACER1, MAD2L2, TBCK, TTN, ATP6V1F, RBX1, CDKN2A, SLC46A3, IBTK, IQGAP2, UGT2A1, ZNF449, SLC22A1, ADH1A, WDFY1, GOLGA5, STX7, WWC2, FLT1, MPDU1, EPO, SLC52A1, ULK4, ZNF766, MORC3, ITPR2, CXCL9, ATP5MF, DSG2, DDX49, MFSD1, UGDH, LGALS7, MT1X, CCDC124, WDR11, MCAT, CLIP1, CCDC68, MALT1, KRT23, BCL7C, CARHSP1, PHGDH, MIF, TACC1, C1orf210, TEKT2, TRMT1L, UBD, DDX3X, MRPL53, YDJC, S100A1, NADK2, AGPS, RPS27, GLYATL1, PSENEN, TSC22D2, TRIM6, ANGPT2, ALG11, FAM13A, CYTH2, UBA52, DLG1, KLF7, RPLP2, KITLG, HLF, SPAST, CAPNS1, ZNHIT1, RPL35A, MZF1, UGP2, FLYWCH2, THOC6, PNRC2, TMIE, ANAPC4, CRYAB, TWF2, ZNF26, SEC63, EIF4G3, YIF1B, SACM1L, NT5C, KIAA1217, LGALS1, ME1, ENPP2, TMEM258, RPL30, GCHFR, MITF, ITGAV, AZI2, RPS16, MTMR6, COX6B1, CEP152, UGT2A2, CHCHD2, HCFC2, ANKRD1, SF3B1, GPAM, KLHL2, RAB3GAP1, RPL28, NUDT16L1, POLR2I, EIF3K, DUSP23, RPL3, COBLL1, LEFTY1, ABHD14A, LIMD2, PTPN11, HOGA1, NIPA1, HSPBP1, CCL5, C1orf122, RAB3GAP2, NEK1, DNTTIP1, HPX, PRDX6, POLR2L, GDAP1, LRG1, NAPB, TMEM238, TCAF1, RPL18A, ASGR1, MARCHF7, ATP6AP2, ZC3H11A, LRRC73, PHYHIPL, RASL11A, COPRS, MRPL27, DYNLT2B, RB1CC1, JAK2, CYP7A1, MINAR1, XPOT, FOXA3, MAP2, DNAJC13, RPS11, DPP8, COXFA4L2, VPS25, ARHGAP42, SULT1C4, SLX1A, GFER, SOCS1, CSDE1, ZZZ3, RPL27, LCN2, DEGS2, ERMP1, ADH1B, COX4I1, RPS15A, CFAP410, CUTA, TMED5, KDM7A, FPGT, ZNF600, PKN2, NDUFC1, LTB, YPEL2, TMEM205, CUL3, MTX3, SAMD9L, IL2RG, WDR83OS, RSPRY1, H2AJ, SDSL, ZNF23, EOGT, ITSN2, GCLC, WDR44, RPL12, FBXL15, KLHL28, DAAM1, ERBIN, SCAMP1, POLR2F, PALB2, ETFB, ZNF451, APOE, RNASEH2A, SLC38A2, RPL37, SPARCL1, CD2AP, PRKCH, BTRC, BIK, TMEM255A, CYB5A, TWF1, CD74, RPS14, CLCN3, FEM1C, SNX4, CDC20, GALNT1, FKBP2, AURKB, CMTM6, SLC17A8, ZNF566, SERTAD3, ADH7, PLOD2, STYXL1, MRC1, OPA1, LNPEP, BUD31, CYP1B1, RAB8B, ROGDI, TMEM138, MDK, RPP25, DES, HBS1L, RPS17, SH3D19, NSMF, FAU, DDAH2, SMC3, ISOC2, MPDZ, VPS50, SLC25A30, STK38L, APPBP2, ZHX1, ARID4B, DCAF17, SPC24, DENND4A, BIVM, COQ10B, ARK2C, STRBP, RPL18, OXR1, CLASP2, CHKB, KIDINS220, ZFC3H1, MT1H, NDUFS5, PIK3R1, TCAIM, CCSER2, GNB2, EEF1G, LGALS4, AMIGO2, RPL39L, LACC1, FKBP11, DDAH1, RPLP1, HECTD2, FAM199X, DNAJC6, PI4K2B, SORBS1, EXOC5, HERC4, PSRC1, RPL8, OSBPL6, HLA-DQB1, ZNF597, PSMB3, SERPINI1, AK3, PTMA, NCKAP1, CHD9, PTPDC1, AGTPBP1, FBXW9, CCL2, IFI27L2, CEPT1, WWC1, KIF13A, NME1, GLI1, TAX1BP3, TRIP11, HLA-DRB1, SERPINA3, TRAPPC11, RGS1, PHB2, KIAA0586, TMX3, STX17, CUL2, DDX60L, RACK1, RNF6, H2AX, CLIP4, TSNAX, AMBP, MRPS12, UQCC4, ADAM9, DIXDC1, RDM1, SNX13, FANCM, CDCA3, FUS, RRM2B, LIPH, LGALS9C, SLC17A5, ZNF514, RAB6A, ASPH, H4C3, NDUFB9, IVNS1ABP, NEXN, NAGK, EXOSC4, PRKCI, MMP7, DOCK11, PPM1B, WNT2B, STMN1, USP7, KIF22, DKK3, UBR2, ATP5MC2, PPP4R3B, SLC7A2, ARPC4, PLS3, SYTL1, KRT19, RAB34, RPAP3, PLD1, SKIL, GOLM1, ATP13A3, DYNLRB2, MED28, IL1R1, TGFBR1, RPL22L1, SLF2, KIF3A, C1QTNF2, UVRAG, LPL, SNRK, CLDN7, MEF2C, ATP5MC1, TREH, RPS13, DCTPP1, BACH1, BRCC3, APRT, RPLP0, ADAM10, PRG2, DDT, ALYREF, ATP5F1D, TIMM13, ZNF33B, RECQL, NIN, CLIC2, JCAD, RPS19, TMSB15A, TSPO, CXCL12, MS4A8, SBNO1, SLC35A3, FKBP10, ATP11B, MYO1B, USP25, ACAP2, RPA3, STRA6, MPC2, NUMB, SCAND3, SLC2A10, NPB, PHPT1, DEPTOR, TRIM23, HSPA4, SCG5, MRI1, LGALS9, TCF12, TMEM208, DLD, MFSD6, GRAMD1C, ENKD1, RPS18, RNF181, OPRPN, STXBP5, NUTF2, RTKN, PHTF1, ETV7, CCL19, RPS6KC1, CCDC66, SAMD14, HLA-DQA1, EIF3F, ETNPPL, GPRASP3
